Gene lists read by software from the paper's tables and supplementary files (Rummagene). Names were converted to human gene symbols, whatever the organism studied; row order is not kept.

Genes (7): VMO1, TOMM7, RPL7, CD84, VPREB3, LTF, LMTK3
Column: main.nxml--Gene_name; main.nxml--Ensembl_gene_ID
Caption: performance and avoid overfitting. The panel of the top 7 contributing genes, listed in **Table 2**  List of 7 genes selected for generation of the onchocerciasis gene expression classifier. The coefficient in the right column of the table refers to the coefficient generated by the elastic net regularized logistic regression based on the ΔCq-values in RT-qPCR on the discovery sample setENSG00000182853ENSG00000012223ENSG00000142235ENSG00000196683ENSG00000128218ENSG00000066294ENSG00000147604

Genes (10): POMT1, TOMM7, LTF, RPL7, VMO1, LMTK3, VPREB3, CD84, HPRT1, PPIA
Column: mmc4.xlsx-Table_S4-Unnamed_1
Caption: Supplementary Table S4Cq-values from RT-qPCR analysis on 7 genes of interest and 2 reference genes for all discovery and validation samples, assessed on Roche LightCycler 480

Genes (22): TCL1A, RPL34, VPREB3, KDM5D, MYOM2, RETN, CD84, KLRF1, PPIA, HLA-DQA2, S100B, LTF, VMO1, LMTK3, FCER2, RPL7, RAP1GAP, GBP5, HPRT1, SIGLEC14, TOX, TOMM7
Column: mmc3.xlsx-Table_S3-Unnamed_3
Caption: Supplementary Table S3Cq-values from RT-qPCR analysis on 22 genes of interest and 9 reference genes for all discovery samples, assessed on Bio-Rad CFX384 platform

Paper: PMC9445278
